Paper: PMC3546421
Source: Rummagene, which extracts columns of genes from supplementary tables. Genes are given as human symbols even where the study used another organism, and not in the table's order.

Column: 1471-2164-13-216-S6.pdf-0-Human_gene_a
Caption: surrounding the TERT locus in platypus, human, and chicken (Figure 5c and Additional file **6**)  Additional file 6Table S2. Synteny analysis (PDF). Conserved synteny among human chromosome 5, platypus chromosomes X2 and X3 and chicken chromosome 2  Click here for file
Genes (41): ICE1, SLC6A18, PLEKHG4B, CEP72, SLC12A7, LPCAT1, CLPTM1L, AHRR, TPPP, ADCY2, IRX2, EXOC3, UBE2QL1, TERT, TAS2R1, SLC9A3, ZDHHC11B, TENT4A, MRPL36, CFAP90, CCDC127, TRIP13, NDUFS6, PDCD6, FASTKD3, NKD2, LRRC14B, MED10, MTRR, ATPSCKMT, SLC6A3, SRD5A1, ZDHHC11, SDHA, IRX1, BRD9, SEMA5A, SLC6A19, NSUN2, IRX4, ADAMTS16

Column: 1471-2164-13-216-S6.pdf-1-CCT5
Genes (25): FBXL7, ZNF622, PRDM9, RETREG1, MARCHF11, ANKH, DNAH5, CTNND2, CMBL, OTULINL, CDH12, CDH18, OTULIN, MYO10, C5orf22, CDH9, DAP, DROSHA, CDH10, ANKRD33B, MARCHF6, BASP1, ROPN1L, CDH6, TRIO
